Paper: PMC7547031
Source: Rummagene, which extracts columns of genes from supplementary tables. Genes are given as human symbols even where the study used another organism, and not in the table's order.

Column: 401_2020_2217_MOESM2_ESM.xlsx-immune_response-Unnamed_63
Caption: Supplementary file2 (XLSX 1148 kb)
Genes (368): COLEC12, PSMD4, VAV2, ACTB, CYFIP1, CHUK, CSK, PRKRA, PXDN, SRC, AKT1S1, FOXO3, ICAM1, PRKAR1B, NOTCH1, BCL2L1, NCKIPSD, PSME1, RFX1, RPS6KA2, MTOR, DDOST, MAPKAPK3, TRAF2, PRKACB, ACTR2, PELI1, TNRC6C, PSMB5, POLR2L, PRKACA, CTSH, POLR3F, TUBB4B, SARM1, GNL1, PIK3C2A, NECTIN1, CUL1, DOCK1, PRKCSH, B2M, CD59, PRKAR2B, ANKRD17, MAPK7, PDE1A, ARPC2, AGO2, TUBB, HSP90AA1, PSMD14, GTPBP1, ILF2, PSMD12, PPP3R1, DUSP3, ERBB3, SOS1, WASL, MLST8, LGMN, DHX36, PSMB3, ELMO1, HLA-DRA, PIK3C3, ARPC1A, PSMC1, MAPK1, PSME4, XRCC5, HSPD1, PRKCA, PSMA4, UBA3, IKBKB, CREB1, ACTR3, WIPF2, ATF2, RICTOR, PSMA3, YES1, CNPY3, MALT1, EIF2AK2, SRPK2, PSMD5, CHID1, PRKCE, CYFIP2, CDC42, RBPJ, LGALS3, WIPF3, TRIM32, CASP9, RAF1, GAB2, CRK, PIN1, CHGA, TRIM59, PDGFRB, PLCG1, SUGT1, GSK3A, EP300, MAPK10, NOTCH2, TAP2, RAC1, FTH1, ATG12, MOV10, PTK2, MAVS, CAMK4, POLR3D, BCL10, CLU, PSMA2, DDX3X, NFKB1, IRS2, ZEB1, MYD88, POLR2H, MAP3K7, MAP2K7, JAK1, KRAS, PSMC6, TRIM13, ADCY6, FYN, POLR2E, ITCH, POLR1C, ATG9A, PAK1, IL1RAP, DDX41, TCF12, LIMK1, PSMA5, TRIM28, ADAR, TAB2, PIK3R4, MAPK3, YTHDF2, JAM3, FER, TNRC6B, CAPZA1, IFITM3, PIK3CA, PSMD8, CD74, PRKAR1A, ARPC3, PSMB2, PSMD13, ECSIT, PSMD2, TOLLIP, RPS6KA1, PSMD7, UBE2V1, FGF1, RPS6KA3, UBE2L6, DHX9, WIPF1, ADAM17, NLRX1, WASF2, IFI16, POLR3E, BIRC2, BRK1, CRIP1, FGFR1, ENPP2, PPP3CB, AGO1, ZC3HAV1, PSMA1, PSME2, PDGFRA, GPI, CTSC, PSMD10, PSMD3, PIK3R2, ATG5, TRIM56, RELA, UBE2D1, PSMD11, GRK2, ELP1, RIPK2, RIPK1, PAK2, PPP2R5D, PIK3R1, PSMB6, RPS6KA5, ABL1, NFKBIB, MAPK14, ENPP1, TRIM21, RPS27A, SKP1, IRF3, PTPN11, MAP2K1, PLD2, PSMD9, C1QBP, BAIAP2, CBLB, SP2, MAPKAP1, LRRFIP1, EGFR, OTULIN, GSK3B, IFIT5, GAB1, CTNNB1, PPP1R14B, MYO1C, SRPK1, MAPK9, ACTG1, TRIM25, MAP2K2, MAP2K4, MAP2K6, POLR3C, ATP6V0A2, PIK3C2B, MIF, HSP90B1, PSMB4, TAPBP, FCGRT, CDKN1B, P2RX7, PRKAR2A, IKBKG, TSC2, TRIM26, TRAF6, PNP, PSMC2, NEDD4, ABI1, CTSB, CAPZA2, POLR3A, HRAS, CREBBP, PSMD6, PAK3, MAPK8, ARHGEF2, S100B, GRB2, ARPC4, DLG1, ABL2, AGO3, CYLD, DAB2IP, TREX1, SHC1, HSP90AB1, TKFC, CORO1A, PTEN, PDE1C, PSMF1, TRIM11, ELMO2, CFL1, PROS1, PNMA1, PSMC3, ERBB2, TRAF3, MAP2K3, SERPINB9, CD36, PRKCD, CRCP, ITPR3, SIRT2, SDHAF4, NFKB2, PRDX1, CDK1, XRCC6, YWHAB, RIGI, UBE2D3, TRIM4, PSMB1, PRKD1, IK, TANK, NCK1, PML, PSMC4, TRIM27, PSMB7, ADARB1, MAPK11, RGCC, CACTIN, PHLPP1, FADD, TAB1, PCBP2, EXOSC9, TXN, CD276, MRE11, SAMHD1, TAX1BP1, PSMA6, OTUD7B, CTSL, DPP8, POLR3B, ISG15, TBK1, PANX1, HFE, FAS, MSH2, PPP3CA, AKT1, PRKDC, SIKE1, MAPKAPK2, ITPR2, MBP, NCKAP1, UBE2M, PSMC5, PSME3, APP, ARPC5, PSMA7, CERT1, IPO7, TRIM5, PSMD1, IGF1R, BAD, UBE2N, FBXW11

Column: 401_2020_2217_MOESM3_ESM.xlsx-Tabelle1-Unnamed_43
Caption: Supplementary file3 (XLSX 1073 kb)
Genes (349): XRCC5, PRKAR1A, WASL, RELA, MIF, PSMA5, GRB2, SERPING1, PANX1, MAPK3, MTOR, BAD, TBK1, PRKACA, VAV2, MAPK1, POLR3C, PSMB1, NCKIPSD, TSC2, UNC93B1, KRAS, NFKBIB, MAP2K3, MAPKAPK2, DDOST, PRKCA, PSMB4, BIRC2, PSMC1, PSMD4, DLG1, GBP2, PRKRA, ARPC2, ZEB1, MRE11, UBE2N, TUBB4B, POLR3B, PAK1, ARPC3, ELP1, ADAM15, PPP3R1, ISG15, HSP90AB1, IFIT5, TRIM56, PRKACB, FBXW11, IRS1, PTEN, PXDN, PPP3CA, TRIM22, SRPK1, PSMD13, RIPK2, PAK3, CFL1, TAX1BP1, LGALS3, HLA-E, PLCG1, POLR2H, ARPC4, TAB1, CAPZA1, CYFIP2, BTN3A3, CTSB, ABI1, PIK3C2B, CERT1, RBPJ, PSME4, MAP2K4, ACTR3, IL1RAP, ARHGEF2, ARPC5, MAPK14, TRAF6, RAF1, UBE2M, IRF3, CFI, PDGFRA, FYN, PLD2, FGF1, PHLPP1, IFI16, ITPR2, PRDX1, TXN, POLR3D, PTPN11, RIGI, PRKAR2A, PSMA4, ILF2, MAPK7, CDKN1B, POLR1C, ADAM17, PSMD1, EP300, WIPF2, SOS1, PDE1C, PPP2R5D, SIKE1, TRAF3, SRPK2, PSMD5, UBE2L6, TLR3, LRRFIP1, ENPP1, CSK, UBA3, PSME3, CLU, CUL1, FAS, PIK3C3, CHUK, UBE2V1, PDGFRB, TNFAIP1, EGFR, PSMD11, ARPC1A, MAP2K1, NCK1, BAIAP2, HFE, MAP2K2, ACTB, TUBB, GTPBP1, FBXO9, TRIM27, FTH1, TKFC, TRIM5, IKBKG, PDE1A, AGO2, OTUD7B, PSMC2, GPI, AGO1, ECSIT, PSMA6, PIK3C2A, CAPZA2, FOXJ1, SEMA4D, C1QBP, CREBBP, POLR3E, PSMD8, ATG9A, AK7, NEDD4, PIK3R4, AGO3, PAK2, WASF2, RIPK1, RPS6KA3, PSMD14, CNPY3, SARM1, CDC42, ACTG1, RPS6KA1, IKBKB, PSMB7, PIN1, IFITM3, PSMD7, UBA7, B2M, MOV10, PRKAR2B, ACTR2, IK, JAK1, MX1, PIK3R2, DDX41, ABL1, MLST8, TOLLIP, PSMA2, HSP90AA1, EXOSC9, DAB2IP, POLR3A, CTSH, RFX1, CRCP, COLEC12, RICTOR, PROS1, BRK1, NCKAP1, CREB1, MAVS, TRIM28, DHX36, TCF12, CDK1, IRAK1, PIK3R1, TAP2, CHID1, GRK2, ATG5, DHX9, RPS6KA5, TANK, UBE2D1, PSMA1, NFKB2, OTULIN, MALT1, PSMD12, C4A, TAPBP, CTSC, PNMA1, PSMD6, PRKCSH, CD276, PML, PSMC4, CRK, POLR2E, GNL1, CAMK4, PRKCE, DOCK1, MAP3K7, AKT1S1, PSME2, IPO7, FER, APP, ITPR1, PSMD10, MAP3K5, SKP1, PSMC3, WIPF1, ADCY2, PSMB5, DPP8, ANKRD17, PSMD3, PSMB2, NFKB1, MSH2, CYLD, GSK3B, MYO1C, PSMB3, PSMB8, SIRT2, FOXO1, PSME1, PSMA3, PSMD2, EIF2AK2, MBP, FRS2, PSMB6, PPP1R14B, PIK3CB, TAB2, ADAR, TRIM59, ZC3HAV1, C4B, TRIM32, S100B, MAP2K6, YES1, POLR2L, CTNNB1, CYFIP1, FADD, ELMO1, SAMHD1, PRKDC, MYD88, PRKAR1B, CD59, GAB2, TRIM25, PNP, RELB, TRIM26, POLR2F, CACTIN, TNRC6B, RPS6KA2, CTSL, HRAS, PIK3CA, CORO1A, PTK2, GAB1, PPP3CB, TNRC6C, PSMC5, PSMD9, PSMF1, PRKD1, DUSP3, ELMO2, CD36, ITCH, GSK3A, DDX3X, CASP9, HSPD1, AKT1, YTHDF2, XRCC6, PCBP2, NOTCH1, SRC, NLRX1, ERBB2, TRAF2, LGMN, HSP90B1, YWHAB, SERPINB9, LIMK1, SUGT1, NOTCH2, POLR3F, PSMC6
